Gene lists read by software from the paper's tables and supplementary files (Rummagene). Names were converted to human gene symbols, whatever the organism studied; row order is not kept.

Genes (244): LPAR1, NFKBIA, ADAMTS8, PRKD1, GRIP1, ROR2, ADAMTS18, SLC22A17, LMO4, LRRTM4, ITGAM, MFAP2, FBN1, CACNA1F, GFRA3, CACNA1H, BARD1, DEPDC1, STMN1, CACNB2, TROAP, POLE, RAD51AP1, EGR2, CAMK2A, SNAI1, SCD, B4GALT2, PER1, ADAMTS12, CHST3, ANGPTL8, NCAM1, NR1H4, WNT3, VCAN, DZIP1, MAPK6, MCM8, NEK2, ADAMTS20, WNT11, APC2, FZD3, BRIP1, DHFR, SERPINH1, FANCC, EBI3, HS3ST2, ADAMTS9, PPIF, MTHFD1, CDKN2C, RETN, TRPV4, UNG, G0S2, GPC3, ID4, LCN2, FZD2, ELN, LAMC3, GREB1, ANGPT1, GNG4, ADCY1, ADAMTS14, EDN1, SPARC, FZD5, ACE2, CHPT1, MME, TET1, AQP12A, PCOLCE2, DKK1, TUBA1A, FZD1, C7, MPZ, IRS1, ACAT1, EZH2, NAPEPLD, ID2, TIAM2, CACNA1A, WNT6, DUT, PTPRS, CXXC5, GLI1, B3GALT2, CCND2, LAMA2, RET, MYB, ACAN, SPON2, PTCH2, TRIM59, CAV3, CBX6, MGLL, MFAP5, ITGAL, TCF7, FN1, CSPG4, GLI3, CDC42EP2, PIK3C2G, CACNG4, ROR1, SCML2, FADS1, GK, F13A1, PMP22, ANP32A, SOX4, FBN2, COL11A1, ESR1, DNMT3L, CXCL1, ADIPOQ, CD40LG, WNT5B, NLGN1, FGF2, SSPN, HS3ST3A1, APBB1, CACNA2D3, OGN, DOK5, UBE2T, BHLHE41, SFRP1, ST6GAL2, FADS2, ELOVL6, SLA, FPR2, GFRA2, HSD11B1, EPHA3, GRB14, LOXL4, EPHB1, NRXN2, COL1A1, CD248, FPR1, AGT, HHIP, DMD, WIF1, PBK, NTRK3, ADAMTS17, NLGN2, P3H1, GPC4, DTL, FGFR4, PPARG, GLI2, HSD11B2, THY1, LAMA5, MCM10, AR, CTNND2, TH, ENPEP, NPAS2, EFNB3, HPSE, CD34, SNTB1, TCF7L1, PTCH1, EDN3, CACNA2D2, PLAAT3, RPA2, RAD51B, ADAMTS19, WNT10B, AQP5, PRELP, LEF1, NLGN3, PNPLA3, ADAMTS3, LAMA1, FGR, TLE2, COL1A2, POLD1, ST3GAL1, IL12A, PPARA, FAAH, EFNA2, KIF7, EHHADH, C6, PTK6, PCLAF, KIF23, BRCA1, FASN, EDNRB, TYMS, LPL, PLIN1, AQP4, NME5, ITGB2, BCL2, E2F2, AQP11, MYCN, PAK3, PPFIA2, PSPN, PCSK5, AKR1D1, FGF5, ABCB11, SPAG5, PCOLCE, KCTD6, FZD7, ESPL1, LCK, PTPN21, KREMEN2
Column: 41467_2023_42477_MOESM4_ESM.xlsx-Figure_7-Unnamed_8; 41467_2023_42477_MOESM4_ESM.xlsx-Figure_7-Unnamed_16
Caption: Source data file

Paper: PMC10600197
